Paper: PMC12440274 (part 2 of 2)
Source: Rummagene, which extracts columns of genes from supplementary tables. Genes are given as human symbols even where the study used another organism, and not in the table's order.

Column: IJMM-56-5-05630-Supplementary_Data3.xlsx-therapeutic_targets_for_NAFLD-DrugBank
Genes (6): SLCO1B3, ALOX5, SLC22A6, SLCO2B1, UGT1A1, SLCO1B1

Column: IJMM-56-5-05630-Supplementary_Data3.xlsx-therapeutic_targets_for_NAFLD-GeneCards
Genes (1934): MUC1, MYL6B, LBP, PLB1, CCN4, YWHAG, CDH2, BGLAP, RBM14, PCBP2, PTX3, PSD3, CPT1A, MKRN2, TGM3, SMAD3, ZHX2, TGFBR1, HK1, CDK8, HDAC9, HLA-DRA, ERN1, CYP46A1, SAP18, AMZ1, APLNR, LPL, PRMT3, TET1, TAP1, C11orf58, HBB, ADAMTSL2, SIRT6, SLC23A2, CACNA2D1, CHIT1, FLG2, TLR5, MFN2, CPT2, PGAM5, HLA-DQB2, RPL5, CLDN2, AGTR1, EIF3F, UGT1A1, MSH6, VCAM1, MRPS7, ADRB1, NUCLEOLIN, NDUFS1, INS-IGF2, ENPP1, OSMR, LUM, APOB, IL1R1, PWWP3A, DPP4, UCP1, RPL23A, SERPINB4, PPP2R2B, SPHK1, PRKAB1, C3, SRR, ACACB, SCAP, PALB2, ATP2A2, PRMT7, HLA-DMA, FARP1, MORF4L1, SMLR1, HNRNPC, MYO1A, AGTRAP, HSPD1, BMP2, IL34, CTRC, SIRT1, RPTOR, SERPINB12, NFKBIL1, THBS3, UCP2, MLXIPL, CXCL11, FGF21, NAT9, PHF1, LEP, SLC9C2, CHI3L1, KHDRBS3, ILF3, MMP9, CCL19, KLF10, ARL15, GSTP1, PRKACG, ESM1, BTNL2, PLEKHO1, SLC10A1, INHBA, MAD2L1BP, CXCR4, KRT18, SQSTM1, MOGAT2, TAFA5, CDKN3, NR1I3, PIN1, TMBIM1, EBNA1BP2, COA8, UGT1A8, LRP5, VIL1, ARRDC3, TSPO, ASTN2, CEACAM1, ERLIN2, NR1H3, RSPO3, RPS15, FGA, PNLIPRP2, PRKAA2, ITGA8, PPIF, EDA, AGXT2, LTF, CLTC, IL36B, RNGTT, DSP, CHD9, XXYLT1, ADA2, SLC25A47, LIPC, BRAF, LRRC75B, UBE2D2, ACSM2B, CCNC, BPTF, SLC39A4, PDGFRB, ESR1, SCP2, ADAMTS9, STX6, ALPL, LCAT, ATP1A1, E2F2, TRPC4AP, MAP3K11, STUB1, ACTR2, SIK1, ACADM, COP1, IFNL4, IFNA1, MAPK8, NYAP2, EIF4A2, AQP9, POMP, ATP8A2, TSHB, ACOT12, ARHGAP8, SLC25A10, MATR3, PDGFA, INSR, AGR3, H1-4, C11orf65, TGM2, CSF1, CDKAL1, TGFBR2, EIF3L, FSTL3, SDC1, RB1, LPIN1, CYP7A1, MYL6, THBS2, IFNA2, RPL24, ZNF513, DNMT1, SLC9A6, PRPF3, ALG6, SELE, IL1B, TRIM38, PRKN, CIMIP2B, UGT1A10, GPNMB, YTHDC2, C12orf43, CRACR2B, PIK3CG, PRKCQ, CCL20, SP1, GFER, SERPINA12, STING1, ATRN, ZNF638, THBD, YIPF6, PNPLA2, MET, RICTOR, BID, PFKFB3, SMIM29, PABPC4, CLRN1, APP, STK3, STAG1, FGF23, CIDEA, OR10J5, YWHAB, ALPI, MPO, IL13, POSTN, CGAS, OLR1, SLC7A11, SLC30A9, MT-ND3, FSTL4, SUB1, HGF, PSME2, BCAP31, LPA, YWHAZ, HRAS, AP2A1, OLFM2, NFIC, KLHL8, NOTCH1, SLC27A5, RNF114, DNAAF11, ITSN1, OPRM1, SDC4, PALLD, APOF, TJAP1, MTTP, IRGM, CD55, IBTK, LDLR, TYSND1, PCSK5, ACTB, MFAP2, CTDNEP1, FABP1, GTF3C2, TFEB, IL6ST, RPS5, TM6SF1, CD5L, RACK1, CYP1A2, PC, BNIP3, GC, C4A, RORA, INS, PDIA4, RPL6, SVIL, HLA-DQA1, IFIH1, UTRN, SLC17A3, POLR3A, IRS1, HSP90AA1, HMGCR, MASP1, BTN3A2, FARSA, HTR1E, UCP3, EP300, PTPRU, FCRL3, SORCS3, RGS5, TRIM28, MERTK, CXCL16, TNFRSF11B, CPS1, TRIM45, TAGLN3, TRIM47, DERL1, PIK3CD, DCLK2, KRTCAP3, LIPE, OTUB1, IRF1, SDF2L1, TET3, S100A9, VWF, MTHFR, IDH1, C16orf95, NR5A2, KLF6, DRD3, SNRPD2, POLR2D, KRAS, DDX1, GGT5, ITLN1, EPAS1, STEAP3, MS4A7, TAP2, FMO3, SYNGAP1, ABCG1, MCM5, OGG1, PON1, BMP4, HLA-DRB5, ATP5F1E, HDAC8, AGER, IL18BP, GHR, MBTPS1, S100A6, SUFU, DYNLL1, AKT1, VMP1, ADAMTSL1, THBS1, AR, OTC, TFR2, TAGLN, DDX50, HNF1A, FASN, WNT5A, MYO1B, DEFA1, STAT1, ZMIZ1, PIGA, ESRRG, RANGAP1, PLIN2, GCKR, SLC3A2, GCN1, PSMB8, DGAT2, CAND1, SH2B1, RBFOX1, CTSB, KLF4, CES1, SELENOP, ANGPT2, MASP2, XPNPEP3, SUCO, CWF19L1, FUNDC2, TFAP2B, SLC1A3, GAN, HLA-DOB, SOD3, KDM6B, FDFT1, BCL2, USP1, IFNAR1, ACTR3, CHST2, SIRT3, AEBP1, PCOLCE, CYP4F3, KHK, FCN2, TLR9, CRH, APC, AKT3, CYBB, RPS6KB1, WBP2, FAT1, SIK2, HLA-DQB1, RPL3, TRIM67, CEBPA, LPCAT3, SERPINA4, C1QTNF3, MXD3, SI, TCP1, AZGP1, VARS1, ERCC2, CHEK2, C1QTNF1, ADAR, AIM2, GSK3B, NOS2, EZH2, MCM3, SLC19A1, HKDC1, COL3A1, DHCR24, NUCB2, GADD45G, SLC2A1, MYO1C, CD44, GATAD2A, CCT4, KDM1A, BBC3, CPLANE2, HIF1AN, IL23A, BCL2L14, BCKDHB, IL10, SCARF1, RPS27A, CFI, BRAT1, PPARA, STK11, SLC4A4, DDIT3, PDE1C, RAF1, GOT2, HLA-DMB, JCAD, ZNF267, BMP8B, PXDN, ACSM2A, FGF19, TTR, RPL30, GPX4, UBXN1, ARNT, MMP7, SGIP1, RPS11, ACLY, SAMM50, NADK2, SERPINA3, TSC22D4, CCAR1, IGFBP1, SMIM20, RPS10, VEGFA, HLA-DOA, DDRGK1, KRT8, BRD2, PLAUR, ALMS1, ZC3H12A, SLC18A1, TP53BP2, ST18, IGF1R, XDH, KDM4B, GPR26, DEPTOR, GPC5, IL19, PTPN1, PPIB, GDF2, DDX3X, MAU2, HILPDA, ASS1, MPC1, SUGP1, PLEKHF2, ARHGEF19, ROBO1, TNFAIP2, AHNAK, PSMB9, MYB, RELA, VAV2, BAX, ALB, RPL27, HMGCS1, TRIM8, UFM1, XRCC3, LFNG, GOLM1, EIF4G1, ADH1A, MAT2A, CCR9, GRIA3, PKM, FOXA1, CD274, ANXA11, ZBTB17, TAMM41, GPI, STK17B, SLC5A2, DDX60L, SLC9A9, SYN2, ADAM15, PLTP, CIDEC, HNRNPL, APEX1, LY6G5B, COMMD1, ICAM1, DESI1, CYP2E1, SNX8, S100A8, DHX9, SNTA1, PACSIN2, POLR1C, HSD11B1, SENP2, SNRNP200, ALDH1L2, CD68, PER2, RNF5, TLCD1, ACE, PRKCD, CFL1, TLR4, SERPINA6, SOCS7, WASHC5, CASR, SIRT7, NOP10, CCT3, WWTR1, OPRD1, HS3ST1, ACSL3, S100A7, FAM3B, AREG, DDX17, USP5, GDF15, DHX15, ROCK1, SLC44A1, SRSF1, GID4, GPC6, TAF11, GBA3, MMP10, UBE3A, CDKN2A, FABP3, CRTC1, TBX20, PEX26, CDH5, LGALS3, NEDD4L, CYBA, SLAMF1, TRIB3, BMP3, VEGFB, RETNLB, LOXL1, BCAT1, NELFE, ECH1, USP4, GSR, MUTYH, GSDMD, P2RY6, ATG4C, PLCG2, RTRAF, CD82, CERS4, PARD3, FPR2, CHCHD2, TNF, MTARC1, UBD, CCR1, RPGRIP1L, MYL12B, IFNG, TULP1, TNFRSF1A, E2F1, PEG10, GOT1, H4C8, COL13A1, CHST12, SCARB2, TUBA1A, MSH5, SMAD4, DRD2, TWIST2, PRSS1, CENPM, A2M, NFE2L1, TSEN2, TM4SF5, FAIM, ATP5MF, COPA, H4C2, CNTN5, EDC4, IL11, CHRM3, ACADS, XPR1, PHLDA1, NCOA3, LEPROT, MLH1, ZNF827, DAP3, CREBZF, MGAM, COL21A1, METTL3, SLC25A3, IGFBP2, H4C5, ADRB3, NRG4, PRL, CAMKK2, AXL, MAP2K7, EYA1, FAM107B, ABCB11, MYH14, ETV6, FAS, HLX, RPL10, SREBF1, SPECC1L, F2, PLXNA2, SIK3, PABIR1, MAS1, KRT7, IL18, IARS1, TH, MLKL, H4C1, MICA, HSD17B13, TM2D1, CYP2A6, CFAP299, CTPS1, PLA2G4A, TGFB1, CMKLR1, PTPN11, RPL4, LZTS2, IGF2BP2, LOXL2, CAV1, CCL11, PHB1, IP6K1, HMCES, ABCC2, SLC25A22, UGDH, SLF2, USP13, CYP4F2, SLC2A8, STOX1, BRCA1, SOAT2, GSK3A, TUBB, PTCD1, NPY, IL4, PSMC2, ATP5F1A, HIF3A, CXCR5, RPL10A, DCD, LCP1, HSPA1A, ARRB1, TET2, ELOVL6, ALDOB, BBS5, ACOX1, LATS2, MAP3K8, H4C14, CROCC, ST8SIA1, CFLAR, EIF2B4, NOS1, GLUD1, UBE2D1, ATP5F1B, MAPK12, GHRL, CTNNB1, CASP7, DDX5, DNM3, CXCL9, SLC25A11, GPANK1, RPS18, TYW2, CNOT7, PIGC, PLA2G1B, PBXIP1, RND3, SELP, PZP, TRIM59, EIF3E, CCN1, LEPR, CPOX, SKIC2, TNFSF18, EFTUD2, EIF3B, TNFAIP3, CCR2, TFF3, SOCS2, PPARGC1A, EID1, SLC34A2, CLGN, INSIG1, RPS6KA3, CCDC63, XPO4, KRT19, RWDD3, RPLP1, XRCC5, GRHL2, SDR42E1, PTGS2, RAB24, ANAPC5, PIP5K1B, COLGALT1, DBI, HERC4, HLA-DPA1, MMP11, SLC17A1, DPH1, SF3B1, CHST8, GABRA2, ATF6, YY1, PABPC1, BIRC5, PRSS2, TBP, DNAJB12, LRRFIP2, GPR180, POMC, STEAP4, ACER3, GPSM3, RGS6, LRRC8A, NT5C, TNFSF10, MAVS, BAG5, H4C13, SMARCAL1, P2RX4, CASKIN2, CCL3, NRG3, HSPA2, CRACR2A, SMURF1, HLA-DPB1, SLC27A2, STX17, FAF2, TLR3, CDKN2AIP, CARD6, CIDEB, DNAJC21, ENPP2, IL1RN, SLC39A14, FTH1, CCK, SERPINE1, DOCK7, EPRS1, KRTCAP2, SLC30A10, TMPRSS6, PNPT1, GPR55, MYH2, MYH10, H4C12, TUBA8, DDAH2, CAPSL, SEC16A, NUP85, ALPK2, GSTM1, EGFL8, SEL1L3, TREM2, OSBPL3, DRG2, CTLA4, RFT1, RPS17, HNMT, ELANE, RIPK1, LMO7, TMEM97, MIF, CUX2, ZNF101, NMT2, MAPK1, FABP12, LMBRD1, FABP5, EIF2AK3, DLST, VCP, HNRNPK, ARPC2, MAP3K7, ATG3, XRCC6, PRDX6, AS3MT, ATF3, ANXA2, ADIPOR1, ANGPTL3, CCT5, EXOSC2, RCOR1, GLS, AKT2, AMPH, ANGPTL2, MFGE8, TACR2, CSNK2B, OR1L3, NAMPT, KMT2C, OLFM4, WNT3A, HFE, CLCN2, USP20, POLR3H, TTF2, EGR1, CYP3A4, RARRES2, TLL1, RAB32, SRP68, MYC, SIDT2, DKK1, KLF3, BHMT, USP7, KPRP, JUP, PTEN, WDR1, SLC40A1, WNT1, FOXO1, FAM3A, MYBBP1A, LOX, CAD, ABHD10, WWP2, VPS37D, GGA3, DXO, RLN2, ABCB4, NNMT, MYH9, RHBDF2, ATXN2L, SMG6, IAH1, EFNA1, VTN, ITPR3, GALR1, TCF7L2, PPARG, IL16, NEDD9, CAT, FAM171A1, MACROD2, AKNA, PLAU, S100A11, GANAB, APOA2, ADH5, USP9X, SOD1, UROC1, P4HB, HBS1L, TMOD3, NMBR, HSP90AB1, RUVBL2, KEAP1, HSCB, EEF1A1, LTB, APOC3, HMOX1, TNIP3, INSIG2, SCGN, MYH4, ZNF512, CES2, ZP4, PLPPR4, LPIN3, IL1A, DBH, IGF2BP1, FGL1, SLC17A9, TMPO, KCNQ3, UBE2N, GCG, SPATA21, PPIG, SCARB1, VPS53, RPL37A, HRNR, CEBPB, SNAI2, ZBTB7A, RPS4X, PDGFC, FLNA, G0S2, MTRR, ZPR1, CDK1, PTPRD, CFAP418, SETD1B, NAT1, PRKCE, CFD, TRIB1, SHC4, SLC50A1, EHBP1L1, GARS1, NEU1, TARDBP, HJV, MT-ND6, GLP1R, HMMR, HSPH1, PLIN5, CD163, TRB, FST, PTPRG, RGL2, EPHA2, SLC25A1, YARS1, TRIM21, LAPTM5, IMMT, PNPLA7, TPT1, DNASE1, FBXO2, NOD2, MYO6, UBA52, APLN, HNRNPA1, BIRC2, VGLL4, DROSHA, SLC6A9, CYP1B1, HNRNPA3, JAZF1, MIF4GD, MMP1, RARS1, FTO, MDM2, TMX1, TNFRSF12A, DRD1, REPIN1, HMGB1, WHR1, CHUK, MON1B, MAP2K4, NPPB, UBR2, DLG2, STAT3, DGCR8, DNAH8, CNTNAP2, USP11, H2BC18, HMGCS2, SMAD7, GPC4, CTSD, FFAR4, SUCNR1, FETUB, ITGB3BP, FAM3D, P2RX7, AIFM1, CTSS, CDSN, PPM1K, CDH26, ADH1B, DNAJC10, CEACAM5, IL1RAPL2, SLC6A4, CLU, DCLK1, TNFRSF19, C1QTNF9, H4C16, NAT2, PIK3CB, PDK4, ABHD5, NREP, ADAMTS18, CYP2J2, ISM1, APOE, CALD1, RETN, CDH4, RIMKLA, SMOC2, CD36, SMARCA4, NR0B2, EYA2, SERPINA1, SOST, CEBPG, TRIM32, LGALS3BP, ABCC3, ALDH9A1, ADIPOR2, TAOK1, FGL2, MACROH2A2, CXCL10, CYLD, COL1A1, HSPA5, TUG1, NBPF1, LAMP3, KRTAP5-5, TSLP, UBAP2L, ERLIN1, PSG1, DLG5, AKR1B10, CAMK1G, LIPA, RAMP3, CILP2, C8orf34, CXCR6, AFP, MMP2, TIMP1, METTL14, GREM1, CKAP4, LRP6, SERPIND1, TOR1B, UPB1, MYO15B, PRKAG1, KLB, SERPINB3, PKD2, TRPV6, TRIM31, CLCNKB, GAPDH, ANKK1, CCDC117, AGPAT1, MAP3K4, DNAAF9, HSPA9, NUP188, CFTR, BLOC1S2, PSMD9, SLC2A4, MBOAT7, XPO5, SIRT2, UGT1A7, NRAS, XBP1, AP2B1, CFH, SFRP5, TMBIM6, FHIT, PLA2G2F, TLR6, RTN4, ADIPOQ, P4HA1, AGPAT2, CBS, MT-CYB, AKR1A1, SCD, ATG5, GNMT, AATF, NTS, BSCL2, TATDN1, ZFP36, CEP192, SAT1, TPM4, SEMA5A, H2BC11, CASP3, MMP13, CUL3, IL6R, SEC16B, ULK1, DDB1, TRAF6, TP53INP1, UBE2D3, PDIA2, PEMT, HLA-DQA2, SPINK5, RNF214, TXNRD2, NFE2L2, TXN, HIF1A, AGT, UFL1, VDR, YIPF1, LAP3, OVCA2, SLC25A13, ARPC1B, AP2A2, FLT1, UGT1A6, EEA1, JUN, NR1H4, CCT2, SLC13A5, UBQLN4, GPX1, LRRK2, FGB, MSR1, SRRM1, SLC25A12, HLA-DRB1, CYP17A1, STAT5A, PIWIL3, MEI4, RFLNB, NR1I2, RGS4, TIPE2, RXRA, TNFRSF4, GBP2, BMP6, SIRT4, HHIP, GCGR, TXNIP, SERPINF1, PSMD2, NGF, PKNOX1, SAPCD1, DUSP14, NQO1, MARCHF7, HIC1, NECAP2, KIFC1, TXNL1, APOA4, NUPR1, LILRB2, HSPA6, BPIFA1, EIF2AK2, CD14, FASLG, GSS, CASP9, SPARC, NPEPPS, NLRC4, CAPZA2, SF3B3, NLRP3, CUL4A, MICB, ABCA1, SLC23A1, USP14, ABCB7, USP10, PRKAA1, GRM5, CISD2, RIPK3, HP, VSIG4, ALOX12, VIRMA, PDE4A, FABP6, CCAR2, CLCF1, HPS1, SPP1, STK24, C1QTNF4, SLC26A6, CANX, MYD88, CXADR, DIO1, SPINK1, CASP2, MAPK13, H4C15, SPTBN1, IL21, OSM, USF1, EPHX2, EIF4A1, KIF11, NUDT21, RUBCNL, ILF2, COBLL1, CAND2, CYP8B1, HSF1, DYSF, SCTR, RPL13, AHSA1, SAR1A, PPDPF, GFPT1, PRKD1, INSC, PRPF8, CDK3, FNDC3B, RUNX1, SDCCAG8, CP, UGT1A4, ANXA9, TMEM170B, MLEC, H2AC20, TJP2, HNRNPUL1, LECT2, CPB2, NDUFA13, YBX3, OFD1, TXNDC5, TAX1BP1, SERPINH1, MLX, RPS4Y2, PHLPP2, SHH, PPP1CB, H2BC4, MAP3K5, AQP3, CCRL2, RPS16, EFNA3, ALCAM, BUD13, IL6, IRX3, KHDC4, PKLR, TLCD2, NFE2, HCAR2, TF, TXNRD1, CENPW, PIK3CA, GPR39, LMNA, SERPINC1, PRKAB2, CREB1, MNT, ACE2, HADHA, RUVBL1, HSPB6, SH3BP5, SMPD3, UBXN10, GH1, SLC17A5, ALAD, HYOU1, BDNF, YBX1, EXOC3L4, PARVB, FXN, PNPLA3, HTR2A, IFNL3, EIF5, TMEM63B, SMPD1, CRAT, CEL, LRPPRC, SBSN, HUWE1, FABP4, NFKBIE, APOA1, HSPA4, CDK4, FAM174A, FNDC5, MSH2, FBXO30, TP53BP1, PRDX5, SPEN, SARDH, APPL2, OGT, APPL1, ZNF701, AKR1D1, BAMBI, FGFR4, NOX4, PRKDC, TRIM65, RPS9, CD59, SLC17A2, IL33, WDR46, ATAD3A, KANK4, RPS2, TMEM132B, AOC3, GAL, FADS2, YAP1, FKBPL, ZNF318, INPPL1, CCL5, GRN, NUDT4, MAPK9, UNK, NLRC3, PINK1, ARG1, FAP, RD3L, NDUFAF6, MYF5, MPV17, CPN1, RRBP1, RPL7, KL, ADK, EIF2AK4, GRK2, THRAP3, GNA12, FAM131C, JAG1, CYP2B6, FN1, ALDH2, PEX2, IL25, GRB2, INHBE, IRF3, GPAM, AUP1, HSD17B1, GNAI2, MYL2, IGF1, OTUD5, DAXX, CXCL8, PCK2, UGT1A9, LYPLAL1, CD4, TMC4, CCL4, RREB1, SLC39A8, HLA-C, FTL, SIRT5, TSKU, GCLC, HNF4A, UGT1A5, RPS3A, TLCD4, SELENOW, IL17A, SNRNP40, VPS52, SH3RF2, MARK3, IL27, SAP30BP, AHR, MAP3K14, CASP6, ATM, DNMBP, NFKB1, DDX60, NSMCE2, RB1CC1, SLC27A1, SOD2, NEDD4, CCN2, SPOUT1, OSTN, TIMP4, PPP2CA, HNRNPU, MICAL3, EGFR, IRS2, HNRNPM, RPL8, IGFBP7, RTCB, TTYH3, WTAP, HSD17B11, RPS15A, FABP2, HAMP, H2BC21, GGT1, PHF2, HBA1, GLT8D2, SPTAN1, DYNC2I2, PCBP1, MYO1D, SHBG, AHSG, CA2, PTBP1, DNAJC11, GDF11, MTX1, SLC39A12, H4C4, SYVN1, KAT5, CR1L, FDPS, PDIA6, BIRC3, CXCR3, L3MBTL3, TMEM94, TRAF3, NOS3, DPM1, C9orf78, APOH, NDRG2, CCT8, SLC43A2, YWHAE, TLR2, ACADVL, APOA5, RGS14, POR, WDR81, HDAC1, ZNF300, TMX2, IRAK1BP1, MYO18A, RPLP0, PLIN1, MST1, FUT2, IL38, ALPP, RNF6, NLRP2, QARS1, IGFBP5, GCK, CCN6, MCM7, ITIH2, LIFR, TIMP2, TERT, SULT2A1, RUNX3, LCN1, FBXW7, RBIS, LCN2, CMIP, RPL9, SLC38A8, SPDL1, PPP1CA, RPS23, COQ5, MRC1, GPT, NPC1L1, COX6B1, NDUFB3, MAOA, HNRNPF, GON4L, BMPR1A, DNAJC15, GPT2, TINAG, CASP8, AQP7, HSPB7, GTF2I, CELSR2, POLG, PLCB1, CYP4A11, ZNF365, PES1, IL36A, KCNMA1, TOR1A, CNR2, PIP, ACTA2, GPLD1, LITAF, H4C11, HIGD1A, ATG7, H4C9, TRAP1, ONECUT2, MYDGF, BUD31, HSPA8, MTOR, ZG16B, SPOP, RPLP2, PMS2, EIF6, ATP7B, COPS6, NCAN, STK26, NRP1, MEFV, FOS, SLC6A3, ADRB2, PUF60, DGAT1, PYCARD, TPM2, TTC28, HSPB1, UGT1A3, CDR2L, SHC1, DNAJB11, PDAP1, DSG1, TNC, PPT2, RPS8, ITCH, CRELD2, DDX39B, PEPD, H1-3, PHLPP1, TP53, SENP3, C4orf54, CETP, CDH6, CDC42, UBE2L3, CD38, TKT, PARP1, LENG1, TRAF1, ACACA, RING1, B3GALT4, SREBF2, HSP90B1, PCSK7, CSTA, PPP3CA, SEC14L3, DICER1, CERS5, NRG1, LIAT1, ATF6B, SCT, YWHAQ, MRTFA, HERPUD2, MDH2, PRKCA, MAPK14, PIK3R3, TRAPPC9, TRMT10A, MRPL43, DDX46, ORM1, SPPL3, SERPINA7, FYB1, RPL12, SESN2, BLVRA, TRIM33, CDKN1A, EGF, ITPR2, SRSF7, FBXO42, FBN1, TUBA1C, TSC1, GPBAR1, DUSP22, PPARD, DNMT3A, ENHO, NR1H2, DMRTA1, SNX17, TPM3, CD300A, IGFBP3, GSTT1, TARBP1, VIM, RDH5, HNRNPCL1, ELAVL1, TNFSF11, MARS1, TMEM120A, TM6SF2, CYP1A1, HMGA1, EIF4A3, RBP4, WDR82, ANGPTL8, SLC46A3, PLCXD2, MAIP1, PCSK9, DMGDH, TPM1, RPN1, TLR1, TOGARAM2, HNRNPH1, CX3CL1, CYGB, ARPC4, RPS24, GLO1, DNAJA1, STK25, PHGDH, SLC27A4, STAR, LEMD2, H4C6, GSTK1, RPL7A, IL22RA1, SRSF4, PPP1R17, DRD4, LLGL2, CCL2, CCND1, ATF4, DUSP26, SFRP4, TMSB4X, THRB, G6PC1, SLC17A4, IFT172, F3, ELK1, CLCNKA, TNFRSF1B, PHLDB2, CNR1, HCFC1, SRSF6, INTS8, SERPINF2, TIPE1, CRP, ADH1C, H4C3, BRCA2, PDXK, PRDX1, DARS1, SRRM2, TLCD3A, EPHX1

Column: IJMM-56-5-05630-Supplementary_Data3.xlsx-therapeutic_targets_for_NAFLD-OMIM
Genes (378): ALDOA, SLC27A2, PON1, SFTPA2, CCL2, HSPB8, ADAM10, ALG5, GYS1, PROM1, CILP, FOXC2, STXBP2, PLEKHG5, CAV3, TRMU, RHD, PHKA2, FADS2, MTMR2, ATP2C1, FABP3, NPC1, PHKG2, SQSTM1, FGD4, ATP7A, ATXN2, KRT5, FADS1, TREM2, ABCG8, LMNA, HNRNPA2B1, PRKAG2, ELOVL1, SLC25A6, COLGALT1, FAXDC2, CHCHD2, ELOVL3, PHOX2B, NBAS, IL6, CBLB, PLA2G6, DBT, HARS1, KIF1B, ACTA2, PINK1, AGXT, DNM2, GYG1, ITCH, BMPR2, CHN2, LRRK2, TNFRSF11B, SH3TC2, VCP, GLA, NAGA, USP9Y, JPH1, ELOVL5, ALG8, PHYH, FARSA, DHX16, POLR3B, DHTKD1, PKLR, RET, GNB4, FHL5, NCF2, TLR5, FAAH2, BCKDHA, NEK8, LDHA, MTHFR, DNAJB11, NSMCE3, ASPA, TBP, POGLUT1, RELA, FADS6, NEFH, CYBA, FITM1, ARCN1, ATG16L1, ATXN3, LAMP2, ANO1, FBLN5, FADS3, ADH1C, PYGM, RNF220, PKD2, DYNC1H1, GDA, SMAD6, INF2, HNRNPA1, IL10, MFGE8, NPC2, TRIM2, UMOD, SBF1, FAAH, ELOVL4, UCHL1, ZAP70, ABCB4, FABP5, PRPS1, LRP5, RNF213, FA2H, TG, FAR1, ROBO4, MFN2, FFAR3, IRGM, FARSB, PFKM, REN, COL4A1, HEXB, IRF5, PDK3, SLC27A5, SNCA, HLA-DPB1, ELOVL6, APOB, PSEN1, NDP, PRX, ELOVL7, CRB2, IL23R, PHKB, SIAE, GARS1, DYM, PTRH2, VPS13C, FFAR2, GBE1, PDZD7, SLC27A3, ITGA3, GATA4, APP, FAT4, LITAF, IKBKG, HBB, HTT, APC, MPZ, PDE8B, SLC27A6, CYBB, INAVA, SLC27A4, CCL5, HMOX1, FIG4, NCF4, LARS1, DZIP1L, LCAT, PNKP, ABCB1, LRP6, HEXA, COL4A2, PFKL, ZFAT, GIGYF2, NOTCH1, MPV17, DNAJC6, GAA, JPH3, CALHM1, AQP9, SLURP1, FABP2, GP1BA, GYS2, MAPT, DOCK11, HTRA2, FFAR1, NOS3, MPO, IL10RB, GBA1, TWNK, LYN, JUP, POFUT1, COX6A1, COL2A1, PNPLA2, GDAP1, CLCN5, PMP22, COL9A3, CARD8, ATP7B, CD36, JAG1, PPM1K, ECM1, CDH17, HGF, FAR2, SEC61A1, HSPB1, IL37, SFTPA1, COL1A1, FABP12, PMP2, PRKN, HOXD10, FABP1, PKHD1, PARK7, SERPINA3, MARS1, PGAM2, IL10RA, STAT3, ECE1, NAGLU, EIF2AK4, FASN, SFRP4, PLP1, ATP1A1, GANAB, APOE, ARV1, GALC, NEK9, ALPL, GLS2, SLC12A6, PDE11A, SURF1, ARPC1B, GRK1, ITPR3, AARS1, PON2, ARG1, SLC52A3, PKD1, HSD17B13, HLA-B, FMO4, GLE1, MME, CTLA4, VPS35, FABP9, TNNI3K, SBF2, FMO1, SP110, LPA, KARS1, ELOVL2, FOCAD, IGHMBP2, CPT1A, NEFL, PSENEN, AGL, USP9X, SLC37A4, ABCA7, PTPA, SPG11, GBF1, MUC1, FABP4, EDN3, FOXD3, PSEN2, MMP3, LEAP2, SEC63, ABCA4, ADAM17, FBXO7, BCKDHB, EDNRB, PLAU, HBA1, ZNF687, GCGR, COX7A2, HBA2, PTEN, SLC17A5, FABP6, LIPA, SLC19A3, PYGL, HLA-DQA1, CDH16, MORC2, GFAP, NCF1, G6PC1, HLA-DQB1, FITM2, VWF, SAG, STX3, HSD17B10, FABP7, ATP2A2, PDCD1, PRKAR1A, CCR2, SLC25A16, FFAR4, GDNF, ALDH3A2, CACNA1F, LRSAM1, FAT3, CHN1, TNFRSF11A, ABCA1, YARS1, NLRP1, CYBC1, NDRG1, NOTCH2NLC, SMPD1, EIF4G1, HADHA, PSAP, PRNP, SMAD1, RHCE, RINT1, PKDREJ, PRKCSH, ENO3, OCRL, SYNJ1, CX3CR1, ENPP1, CADM3, MEF2A, FAT1, FAT2, NOD2, EGR2, RAB32, SAR1B, TGFB1
